Gene lists read by software from the paper's tables and supplementary files (Rummagene). Names were converted to human gene symbols, whatever the organism studied; row order is not kept.

Genes (21): ACLY, ACO2, ACSBG1, CRK, DNM1, DNM1L, EFHD2, ENO2, FKBP4, GAPDH, GLOD4, GUCY2C, ILF3, INA, OGDH, PAFAH1B2, PDHB, PREP, PSMA3, SNCA, TPM3
Column: 41598_2018_Article_25548.nxml--Short_name
Caption: At d**1**  Identified proteins altered at d10 and/or d17 in the hypothalamusACO2PAFAH1B2GLOD4PDHBACLYINAG6PDXCRKDNM1LSNCAPREPACSBG1ILF3EFHD2FKBP4TPM3OGDHENO2DNM1GAPDHPSMA3GUCY2C

Paper: PMC5940678
